Source: Rummagene, which extracts columns of genes from supplementary tables. Genes are given as human symbols even where the study used another organism, and not in the table's order.

Genes (6): ABCD1 ACD ACE ALLC SDC1 TP63
Column: foods-12-00376.nxml--NILs_Replicates_and_Classification_of_Climacteric_Behavior
Caption: NILs and PS showed differences in compound classes and individual VOCs (Table 1 and **Table 2**)  Main fruit volatile compounds identified for QTL mapping in melon chromosome 3 using five Near-Isogenic Lines (NILs) with different physiological behavior (SC3-5-7, n = 5; SC3-5-8 and SC3-5-12, n = 7; SC3-5-13 and SC3-5-14, n = 9) and the parental control ‘Piel de Sapo’ (PS) (n = 21). Volatile compounds were selected for significance of the univariate statistical criterion described. Data are the mean relative content in percentage with respect to the total of the probable aromatic volatile compounds identified. NIL means in bold followed by an asterisk were significantly different from the control PS mean according to one-way ANOVA with pedigree effect followed by a Dunnett test (p = 0.05). *, **, ***, **** significance at p ≤ 0.05, 0.01, 0.001, and 0.0001, respectivelyCompoundClass eNAEACESDCALCOTHTERNIDALDKETAHAACD

Genes (8): ABCD1 ACD ACE ALLC NID1 SDC1 TECR TP63
Column: foods-12-00376.nxml--Unnamed_3

Paper: PMC9858179
